Source: Rummagene, which extracts columns of genes from supplementary tables. Genes are given as human symbols even where the study used another organism, and not in the table's order.

Genes (6): DAAM2, CORO2A, NID2, UNC5B, TLE2, RBPMS2
Column: 41598_2020_59610_MOESM1_ESM.docx-0-Gene
Caption: We previously performed miRNA-sequencing in HEK293 and mutant UQCRB-expressing HEK293 cell lines (MT**1**)  Supplementary information

Paper: PMC7029028
